Gene lists read by software from the paper's tables and supplementary files (Rummagene). Names were converted to human gene symbols, whatever the organism studied; row order is not kept.

Genes (77): AREG, DST, SNTB1, ABI3BP, CALD1, LOXL2, SGCB, SLIT3, PCOLCE2, MMP1, TGFBR3, TAGLN, COMP, COL7A1, ANPEP, SERPINH1, COL1A2, ID2, CXCL1, CD44, MCM7, COL12A1, DCN, FBLN5, MSX1, MMP3, MFAP5, DPYSL3, FERMT2, GEM, EMP3, PMP22, SLIT2, PLOD3, TPM1, FBLN1, CXCL12, MEST, TGFBI, MGP, MYL9, SCG2, CTHRC1, CAP2, INHBA, MATN2, LAMA1, VEGFA, ACTA2, ADAM12, FLNA, COL4A1, SFRP4, PVR, COL1A1, TPM2, EDIL3, VIM, FAS, GAS1, COL5A1, FBLN2, MMP14, SERPINE1, MYLK, COL11A1, FGF2, CXCL8, PMEPA1, SPP1, TNFRSF12A, FUCA1, IGFBP2, BGN, COL5A2, SFRP1, TIMP1
Column: DataSheet2.docx-1-Symbel
Caption: Click here for additional data file

Paper: PMC9998511
